Paper: PMC4457530
Source: Rummagene, which extracts columns of genes from supplementary tables. Genes are given as human symbols even where the study used another organism, and not in the table's order.

Column: pone.0128990.s006.xlsx-Sheet1-Table_S3_Expression_levels_of_290_genes_tested_in_30_CLL_samples
Caption: and light chains (Table 1, for the complete list of the 99 genes see **S3 Table**)  mRNA expression of 290 genes for all 30 CLL patient samples.(XLSX)  Click here for additional data file
Genes (219): ABCA6, ACY3, ADAM29, AGER, AICDA, AKAP13, AKT1, ALOX5, ANXA1, ASPM, ATM, ATXN1, BACH2, BANK1, BCL10, BCL2, BCL2L12, BCL6, BIK, BIN2, BLK, BLNK, BMI1, BMP7, BTK, BUB1, BUB1B, C3AR1, CARD11, CCND1, CCND2, CCND3, CCNF, CD160, CD180, CD19, CD200, CD22, CD24, CD274, CD38, CD44, CD5, CD69, CD74, CD79A, CD79B, CD81, CD82, CD83, CDC42EP5, CDK2AP1, CDK4, CDKN1A, CDKN2A, CEACAM1, CENPF, CHIT1, CHL1, CIITA, CNN3, COL1A1, COL3A1, COL9A2, CRY1, CRYM, CSNK1E, CTLA4, CUL4A, CUL5, CXCL12, CXCL8, CXCR3, CXCR5, CXCR6, DBN1, DKK1, DMD, DNMT1, E2F1, EBF1, EBI3, EGR1, EIF3B, EPB41L2, EPHB6, FARP1, FASN, FGF2, FGFR1, FILIP1L, FKBP11, FLT3, FMOD, FYN, FZD3, FZD6, GAS7, GFI1, GMPS, GNG11, GNRH1, GPER1, GPNMB, GRSF1, GSTP1, GUSB, HBZ, HDGFL3, HLA-DMA, HMGB3, HMOX1, HSPB1, ID2, ID3, IFNGR1, IGFBP4, IGSF3, IL1B, IL6, ING1, IRF4, ITGB2, ITK, JUN, KLF1, KMT2A, LAMP1, LCP1, LDOC1, LEF1, LGALS3BP, LGMN, LILRA4, LMO2, LPL, LTB, LYN, MALT1, MAP2K2, MARCKS, MCPH1, MEF2C, MKI67, MMP11, MMP12, MMP7, MNDA, MTA3, MUC1, MXI1, MYBL1, MYBL2, MYC, NFAM1, NR2F6, NREP, NSD2, OSBPL3, P2RY10, PAFAH1B3, PAX5, PCNA, PDCD1LG2, PIM1, PKIG, PLK1, PON2, POU2AF1, PRDM1, PRDX1, PTPN7, PTPRJ, RAN, RAPGEF3, RARA, RASGRF1, RECK, REL, RGS13, RNGTT, RRM2B, S100A8, S100A9, SETMAR, SFMBT1, SLAMF1, SMAD1, SOX11, ST14, STAT4, SYK, TACC3, TAX1BP3, TCF7, TCL1A, TDO2, TERT, TFCP2, TFEB, TGFBR3, TIMP1, TIMP4, TNF, TOP2A, TPP2, TRIP13, TTN, TUBA1A, TXNIP, UBE2C, UCP2, VPREB3, WNT3, XBP1, YY1, ZAP70, ZFP36, ZNF3

Column: pone.0128990.s005.xlsx-Sheet1-Table_S2_CodeSet_of_290_genes_9_HK_genes
Caption: 290 different antigens were synthesized by NanoString technologies, including probes for nine normalization genes (**S2 Table**)  Probes for Nanostring analysis.290 genes were chosen to constitute the CodeSet for this work, plus nine housekeeping genes.(XLSX)  Click here for additional data file
Genes (38): ABCA6, ACY3, ADAM29, AGER, AICDA, AKAP13, AKT1, ALOX5, ANXA1, ASPM, ATM, ATXN1, BACH2, BANK1, BCL10, BCL2, BCL2L12, BCL6, BIK, BIN2, BLK, BLNK, BMI1, BMP7, BTK, BUB1, BUB1B, C3AR1, CARD11, CCND1, CCND2, CCND3, CCNF, CD160, CD180, CD19, CD200, SLAMF1

Column: pone.0128990.s005.xlsx-Sheet1-Unnamed_1
Genes (34): CD22, CD24, CD274, CD38, CD44, CD5, CD69, CD74, CD79A, CD79B, CD81, CD82, CD83, CDC42EP5, CDK2AP1, CDK4, CDKN1A, CDKN2A, CEACAM1, CENPF, CHIT1, CHL1, CIITA, CNN3, COL1A1, COL3A1, COL9A2, CRY1, CRYM, CSNK1E, CTLA4, CUL4A, CUL5, CXCL12

Column: pone.0128990.s005.xlsx-Sheet1-Unnamed_2
Genes (36): CXCR3, CXCR5, CXCR6, DBN1, DKK1, DMD, DNMT1, E2F1, EBF1, EBI3, EGR1, EIF3B, EPB41L2, EPHB6, FARP1, FASN, FGF2, FGFR1, FILIP1L, FKBP11, FLT3, FMOD, FYN, FZD3, FZD6, GAS7, GFI1, GMPS, GNG11, GNRH1, GPER1, GPNMB, GRSF1, GSTP1, GUSB, HBZ

Column: pone.0128990.s005.xlsx-Sheet1-Unnamed_3
Genes (30): CXCL8, HDGFL3, HLA-DMA, HMGB3, HMOX1, HSPB1, ID2, ID3, IFNGR1, IGFBP4, IGSF3, IL1B, IL6, ING1, IRF4, ITGB2, ITK, JUN, KLF1, LAMP1, LCP1, LDOC1, LEF1, LGALS3BP, LGMN, LILRA4, LMO2, LPL, LTB, LYN

Column: pone.0128990.s005.xlsx-Sheet1-Unnamed_4
Genes (38): KMT2A, MALT1, MAP2K2, MARCKS, MCPH1, MEF2C, MKI67, MMP11, MMP12, MMP7, MNDA, MTA3, MUC1, MXI1, MYBL1, MYBL2, MYC, NFAM1, NR2F6, NREP, OSBPL3, P2RY10, PAFAH1B3, PAX5, PCNA, PDCD1LG2, PIM1, PKIG, PLK1, PON2, POU2AF1, PRDM1, PRDX1, PTPN7, PTPRJ, RAN, RAPGEF3, RARA

Column: pone.0128990.s005.xlsx-Sheet1-Unnamed_5
Genes (37): RASGRF1, RECK, REL, RGS13, RNGTT, ROR1, RRM2B, S100A8, S100A9, SETMAR, SFMBT1, SMAD1, SOX11, ST14, STAT4, SYK, TACC3, TAX1BP3, TCF7, TCL1A, TDO2, TERT, TFCP2, TFEB, TGFBR3, TIMP1, TIMP4, TNF, TOP2A, TPP2, TRIP13, TTN, TUBA1A, TXNIP, UBE2C, UCP2, VPREB3

Column: pone.0128990.s005.xlsx-Sheet1-Unnamed_6
Genes (16): ABCF1, ACTB, B2M, G6PD, NSD2, RPL19, RPLP0, RPS23, TBP, TPT1, WNT3, XBP1, YY1, ZAP70, ZFP36, ZNF3

Column: pone.0128990.s007.xlsx-Sheet1-Table_S4_comparison_of_mRNA_expression_between_CLL_normal_PB_and_pure_B_cell_samples
Caption: samples compared to normal PB, and of 86 genes compared to pure B cells (**S4 Table**)  List of genes expressed preferentially by CLL samples compared to normal PB (A) and pure B cell samples (B).(XLSX)  Click here for additional data file
Genes (79): ABCA6, ADAM29, AICDA, BACH2, BANK1, BCL2, BIK, BLK, BLNK, BMI1, BTK, BUB1B, CARD11, CCND1, CD180, CD19, CD200, CD22, CD24, CD5, CD69, CD74, CD79A, CD79B, CD81, CD83, CDK4, CHIT1, CIITA, CNN3, COL9A2, CRYM, CSNK1E, CTLA4, CXCR3, CXCR5, DMD, FGF2, FGFR1, FILIP1L, FLT3, FMOD, FZD3, FZD6, GNRH1, HLA-DMA, HSPB1, IGFBP4, IGSF3, IRF4, KMT2A, LDOC1, LEF1, LILRA4, LPL, MCPH1, MEF2C, MTA3, MYBL2, NSD2, P2RY10, PAFAH1B3, PAX5, PKIG, POU2AF1, PTPN7, RAPGEF3, RASGRF1, REL, RNGTT, SFMBT1, SLAMF1, ST14, SYK, TCL1A, TTN, UCP2, VPREB3, WNT3

Column: pone.0128990.s007.xlsx-Sheet1-Unnamed_7
Genes (64): ABCA6, ADAM29, AGER, AICDA, ANXA1, ATXN1, BIK, BMI1, BUB1B, C3AR1, CCND2, CD160, CD200, CD24, CD274, CD5, CDK2AP1, CEACAM1, CHIT1, COL9A2, CTLA4, CXCR3, DBN1, DMD, FGF2, FGFR1, FILIP1L, FKBP11, FLT3, FMOD, GFI1, GNRH1, GSTP1, HMOX1, ID2, IGFBP4, IGSF3, IL1B, ITK, LEF1, LILRA4, LPL, MNDA, MYBL1, NFAM1, NR2F6, PIM1, PRDM1, PRDX1, PTPN7, RAPGEF3, RASGRF1, S100A8, S100A9, SFMBT1, ST14, STAT4, TCF7, TGFBR3, TIMP1, TTN, UBE2C, WNT3, ZAP70
